Paper: PMC8536683
Source: Rummagene, which extracts columns of genes from supplementary tables. Genes are given as human symbols even where the study used another organism, and not in the table's order.

Column: 41598_2021_Article_272.nxml--Regulator
Caption: A total of 23 m6A regulators, including **1**  N6-methyladenosine (m6A) regulatorsYTHDF3HNRNPCFMR1LRPPRCHNRNPA2B1IGFBP1IGFBP2IGFBP3RBMXFTOALKBH5
Genes (12): METTL14, METTL16, METTL3, RBM15, RBM15B, VIRMA, WTAP, YTHDC1, YTHDC2, YTHDF1, YTHDF2, ZC3H13

Column: 41598_2021_Article_272.nxml--Regulator_1
Caption: A total of 23 m6A regulators, including **1**  N6-methyladenosine (m6A) regulatorsYTHDF3HNRNPCFMR1LRPPRCHNRNPA2B1IGFBP1IGFBP2IGFBP3RBMXFTOALKBH5
Genes (11): ALKBH5, FMR1, FTO, HNRNPA2B1, HNRNPC, IGFBP1, IGFBP2, IGFBP3, LRPPRC, RBMX, YTHDF3
